Gene lists read by software from the paper's tables and supplementary files (Rummagene). Names were converted to human gene symbols, whatever the organism studied; row order is not kept.

Genes (375): FMR1 KRT38 RPN1 NEFL WDR43 XRN2 FXR1 SRSF3 ELAVL1 ADGRV1 PHIP EPPK1 TRIB2 RTKN2 EDIL3 TCF15 LRRK2 DDX3X ACACA DHX15 CXXC5 HACD3 GTPBP4 TRIM6 ASAP2 SF3B4 UTP18 RALY CHD7 DSG1 SRSF7 MAP1B PSPC1 CDC5L RRBP1 ESPL1 POMC KHSRP PPP1CA GNAI2 HDAC1 SMARCB1 PABPC1 PRPF19 RORC SF3A1 DLD ARCN1 SSRP1 RCOR1 DDX3Y KRT37 MARF1 BAZ1B RALYL POTEI GNAL ZFR RAB7A DEK DHX16 RBP2 SAFB CTBP2 PUF60 RAB37 ARF4 PDPK1 PTBP2 H2AC25 RBM39 NOC3L HNRNPD RAB8B RAB6B BUB3 NUP98 LEF1 MYH14 RAB43 RPN2 RGPD4 RBM22 RSF1 TDRD7 RGPD1 RBM28 TECR FLOT2 GAR1 ANXA7 ASH1L TM2D2 RGPD3 KRT35 HDAC2 PABPC4 HNRNPK TBL3 DDX27 OGDHL RAB8A NOL6 HNRNPL OR6K2 TENM4 TPR BOP1 POTEF UTP4 PABPC3 LMNB2 EWSR1 DDX5 NUP85 TAF15 TRRAP MCCC1 DDX21 GNAT2 HNRNPU UBC PCCB GANAB TPM4 NAA16 SYNE1 MED25 PLIN1 POTEJ KRIT1 PDCD11 NUP50 CCAR2 MATR3 ADAR MCCC2 HERC5 GUCY2C HM13 KRT84 HSPB1 ARMC9 HDAC3 CSE1L VGF PDS5B UBTF RBMS1 TIA1 PHB1 PTPRB IGFBP4 PSME3 H2AX KRT8 TLE6 NONO HSPB8 KRT81 RASGRP3 SF3B1 NOC2L H2AJ NEFM ERCC6 NOP2 RNPS1 DHX9 PRSS2 ECH1 NOP14 RBMX PTBP1 U2AF2 OR7C1 RAB3B PLEC WDR36 FAT4 GNAS RBM25 PPP1R13B IMP3 TRAP1 HNRNPR BCAR3 GNAI3 PABPC5 FEZF2 KRT83 WDCP NPM1 TIAL1 SFPQ GBP1 PCBP3 XPOT LMNA POTEE SLC44A4 BMAL2 TPM3 HNRNPC MDC1 RCOR3 BANF1 RBBP7 OR1A1 NUP88 TEF UTP15 RCOR2 HEPH GNAT1 SNRK TOP2B MT-CO2 KDM1A RFX2 PWP2 RAB15 RAB6A SIAE DDX50 HADHA NXF1 H2AZ2 DDX18 RCC1 MYT1L ACTN4 H2BC12L TEX15 EEF1A1 TCF20 MFAP1 PTBP3 PARL SON ATAD2 XRCC6 SRSF6 ACTC1 CEBPZ TUT4 MYH11 ZMYM2 TOP1 PLCB3 FBLL1 NUMA1 FLNA CTBP1 U2SURP ACACB DKC1 CKAP4 NRDE2 HNRNPF SF3A2 TRIM8 RFX1 RFX3 SSBP1 LUC7L CHD5 TOP2A GSE1 SMC1A CAGE1 DDX23 ATAD5 EEA1 BIRC2 RAB4A KRT7 MCU CPSF7 STAG1 GNA12 CHTOP RBM14 GFAP SF3B2 TLK1 LMNB1 GNAO1 CHD4 DCD RBMS3 GRWD1 FN1 HELZ ATG2B KPLCE RAB35 NOP56 FRG1 STAG2 RBM15 FUS HMCN2 PCBP2 SPTBN1 FBXO41 GRIA2 MYH9 CAB39 PRKDC TULP3 FMC1 KRT85 KRT86 GNAT3 HOOK3 RBBP4 ILF3 FXR2 SRP68 NEFH NUP93 TTLL5 PSIP1 DHX8 AP3D1 RGPD2 KRT36 CLCA4 PHB2 TFAM TLK2 ACTN1 DDX17 RAB12 AHCTF1 KPRP HTT SRSF4 ATR NOP58 RAB3D RTL1 GNA13 HNRNPM PPP1R3A MLST8 DDX49 XRCC5 SRSF1 DDB2 RAB10 CDC42BPB RAB4B BBX RAB30 MYH10 SRSF9 RAB3C YLPM1 H1-0 NOLC1 NAT10 SF3B3 BNC2 RIPK4 SRSF5 MAGOHB PCCA SAFB2 RBM8A PRDX1 SNW1 CNOT1 STRBP
Column: pone.0233468.s010.xlsx-Table_S4-Unnamed_2
Caption: Fig and subsequently analyze KDM1A complexes from undifferentiated SH-SY5Y cells by tandem mass spectrometry (**S4 Table**)  Chemoproteomics dataset.(XLSX)  Click here for additional data file

Genes (707): ADAR HSPA1A KHDRBS3 DSP LMNB1 KRT86 ZNF286A H2BC9 DDX18 MAGOHB UGT2B17 HDAC3 SRSF3 ITGA7 CLCA4 GPT UTP18 HSPB1 RORC RPL3 CHCHD3 KRT71 BCLAF1 CHD5 HMCN2 EEF1A2 H2BC14 ZFR H3-5 SEMA3B SF3B1 PHF21B SSBP1 RPN2 KPRP HEPH TAGLN2 DDX17 MATR3 DNAH10 MAN2A1 SUPT16H DDX5 HNRNPDL WDR36 H1-2 MYH11 BUB3 GBP1 INA MYT1L LRRC59 SYNCRIP RIPK4 HNRNPF SON RPL18 NONO TMPO DDB2 DSG1 MDC1 MKI67 CEP350 RPL5 CHD7 FAT4 RAB39B RAB43 PRPF8 KRT10 SNRNP200 MAGED1 TRIB2 HNRNPM RAB6A DNAJB2 KRT12 TTLL5 OR6K2 BBX RAB39A SRSF10 TRAP1 FLNA FMR1 EIF2S1 RPS2 HP1BP3 SF3A2 NXF1 HNRNPH2 GRIA2 DHX9 PABPC3 SLC25A31 H2AC12 RGPD1 RCOR3 TRIM8 NAA16 EFTUD2 SNRPB2 HNRNPL PDS5B HNRNPCL4 RBBP7 MAGOH PES1 TIA1 ERCC6 NOL6 KHDRBS1 NAT10 CAGE1 NUP88 ILF3 H2BC18 KRT37 DNAJC11 RPL35A MYBBP1A PRPH KRT18 RPA1 NUP133 MAP1B EEF1A1 CDC5L FEZF2 ZNF878 EIF4A2 RPL13 RBMXL1 PSPC1 RASGRP3 MTNAP1 CGN TOP2A SRSF6 KRT13 RBMXL2 STRBP HSPA5 RAB33B RFX1 TUBB8 MYH14 ATR RPL17 XPOT HNRNPA1L2 SMARCA5 SRSF1 POTEF BMAL2 AK9 PRPF19 CEBPZ SF3B4 GOLGA3 SMC1A ACTL6A HERC5 CHTOP H1-5 KRT81 RTL1 HDAC1 SSRP1 TLE6 KRT14 POTEJ FNDC3A SF3B2 HSPA1L KRT72 KRT31 TDRD7 ARCN1 KRT16 RCOR1 PSIP1 KRT9 NUP107 HNRNPAB QNG1 SEPSECS HNRNPA2B1 TCF20 TOP1 UGT2B15 ZNF687 RPS7 GJB7 RFX3 RBM14 RAB4B TUBB6 PRSS1 TMPRSS13 TENM4 RSF1 TPM4 GANAB NOLC1 PCCA CDC42BPB RPL28 CNOT1 PUF60 OGDHL SYNE1 RPL35 HTT DDX50 IGF2BP2 HNRNPUL2 PRPF6 PPAN SRSF7 SRSF4 RAB12 ATP5PB JUP PKM H2BC12L FXR1 MACROH2A1 WDCP SLC25A6 PKD1L3 TUBA1B HSP90AB1 RPL13A SYNPO2 SF1 NIFK SLC12A7 FBLL1 PPP1CA TFAM HNRNPH1 UBC PNN TUBA4B SMARCB1 RAB10 RPS4X PARP1 FTSJ3 GNAI3 PRDX1 RAB35 GNAS RNF213 MACROH2A2 RAB7A TARDBP BANF1 PTP4A2 PRRC2C RPS27 KRT84 KRT83 ANXA7 ZC3H11A RPS16 PDPK1 ATG2B KHDRBS2 PTBP1 GSE1 NOP14 TOGARAM2 DHX16 H3C15 RBMXL3 RPS4Y1 CCDC146 NUP153 CSE1L NT5C3A TSPAN11 DLD ELAVL4 NEFL RAB3B TEF FLOT2 BAZ1B YLPM1 PABPC4 KRT5 PLCB3 TUT4 H2AZ2 SLC25A4 RPS19 PHB1 GNAL FRG1 UBTF KRT17 NUP205 ARMC9 KRT26 WDR43 DLAT TRIM6 H3-3A TEX15 U2AF2 PWP2 PDHX PABPC1L2A SMARCC2 RBM15 TCF15 ACTR5 TUBB4B INPP5A KRT1 LUC7L2 KRT80 ACTBL2 FBXO41 RBMS1 NUP85 HNRNPA1 CAMKK2 DEK EDIL3 PRSS2 PSME3 KRT6C H2BC1 PDHA2 HSP90B1 PDHB HACD3 XRN2 NUP93 RPL6 UTP4 PABPC1L ACTN1 RBM22 ZNF217 DDX3X HSPD1 GAR1 NRDE2 KRT36 PARL H1-6 NUP214 EEA1 GUCY2C HNRNPR OR7C1 ACTC1 UBAP2L KRT77 H2BC11 ATP2A2 PABPC5 RAB4A HNRNPA0 MCU TTR HSPA8 TUBA1C VARS2 DDX49 HNRNPD KRT85 HNRNPH3 RTKN2 RPS3 RPL15 SAFB RPS4Y2 EPPK1 SRP68 ZNF454 PDCD11 ECH1 DCD BCAR3 HNRNPK CCDC116 HEATR1 KRT27 MYH9 CKAP4 VIM SNW1 HDAC2 IMP3 SEC16A DNAH7 ARF4 MLST8 DNMT3A TLK1 KPLCE NUP160 KRT25 H2AC7 RANBP2 H2BC12 TM2D2 RPN1 H3-4 ACTG2 SIAE IK PTPN12 KRT6A RPS10 RPS25 ZNF516 H1-4 KRT4 PPP1CC DBT RPL22 GTPBP4 NOP56 RPL7 GRIN2A DST PTBP2 ACIN1 CAB39L SLC44A4 GOLGB1 ASH1L KRT32 CRNKL1 DDX23 SF3A1 TLK2 RPL36 TBC1D19 MFAP1 ATP5F1A RAB8A TRIM54 RRBP1 RPS29 KRT8 POTEE CTBP1 LEF1 RBMS3 CXXC5 RPL11 GPATCH8 HSP90AA1 H2AC4 PHF21A KRT35 PTPRB PDHA1 XRCC5 RBM8A CTBP2 GNA13 RAB3D TMEM33 POTEI ALB PDE4DIP PLEC RPS9 ESPL1 HTATIP2 RPL26L1 H2AJ ATAD2 NOP58 ZNF638 OGDH SAFB2 TUBA3E NPM1 NEFM DHX8 RBM28 H2BC26 HNRNPCL2 H2BC3 VGF SFPQ NEFH ADGRV1 RALY MARF1 KRT79 HNRNPU ATAD5 KRT33B KRT15 CCDC68 GNA12 TUBA3C FBXO28 HMG20A KDM1A RGPD4 KRT75 IGF2BP3 ZMYM2 SRSF9 H2BC13 RPS24 DES DDX3Y ASAP2 KRT19 RPS27L HELZ HNRNPC GNAT2 UTP14A OR1A1 SART1 RGPD2 TP63 NOC2L H2AC6 RCC1 RSL1D1 GNAT1 RBBP4 KRT28 H1-0 TP53BP1 TUBA8 GFAP PRPF40A KRT7 LRRC71 RCOR2 ACACA DHX15 U2SURP IGFBP4 EIF4A1 HMG20B TULP3 PABPC1 STAG2 MED25 ATAD2B MCCC2 LMNB2 RBM25 RAB15 RPL4 SLC25A5 TUBA4A SMARCA1 SRSF5 RABL2A KRT2 LRRK2 CIBAR1 CFAP44 CAPRIN1 H2BC15 PC HSPA2 TRRAP NOP2 DDX21 MYH10 RALGAPA1 DNAJB6 HSPG2 AP3D1 NUDT12 TECR GNAI2 HNRNPCL1 FAM120A ALPL CHD4 YTHDF1 HNRNPUL1 ZNF280D GRWD1 STAG1 PRKDC TUBB3 LUC7L DNAJB8 MT-CO2 CCDC186 TUBAL3 FUS LMNA KRT3 SNRK EIF4A3 FLG2 BIRC2 TUBB1 ALOX15 HOOK3 ACACB UTP15 KRT74 TUBA1A PCCB PTBP3 RAB37 RBM39 DDX27 KHSRP EWSR1 DNAJA1 KRT73 AHCTF1 RNPS1 XRCC6 HADHA KRT6B NOC3L H2BC17 TBL3 RGPD3 PCBP2 ELAVL2 FXR2 H2AC21 NUP98 NUMA1 HSPA6 H2AC11 FMC1 GNAT3 DKC1 PPP1R13B CCAR2 HNRNPA3 H2BC21 NUCLEOLIN PCBP3 KRT76 RAB6B ZNF326 GNAO1 H2AX RABL2B KRT78 NES BOP1 HRNR RBMX CTBS ATXN2L TIAL1 ARGLU1 PKLR SPTBN1 TTN DYNC1H1 H1-3 SLC25A3 RFX2 DLST ELAVL1 RAB3C PHIP TAF15 PHB2 NUP50 ACTN4 ELAVL3 TPM3 SF3B3 H2AC14 TPR H1-1 RALYL H2AC1 CAB39 FBL DNTTIP2 TUBB2B MCCC1 THRAP3 CP RAB30 SERBP1 CPSF7 RAB8B BNC2 MIA3 KRT24 KRT38 FN1 KRIT1 TOP2B
Column: pone.0233468.s010.xlsx-Table_S4-Unnamed_3
Caption: Fig and subsequently analyze KDM1A complexes from undifferentiated SH-SY5Y cells by tandem mass spectrometry (**S4 Table**)  Chemoproteomics dataset.(XLSX)  Click here for additional data file

Paper: PMC7259601
